Source: Rummagene, which extracts columns of genes from supplementary tables. Genes are given as human symbols even where the study used another organism, and not in the table's order.

Genes (20): CDH18, CENPM, COL21A1, CTNND2, DPYD, EBF2, ELP4, EXOC4, GDAP1, KCNN2, LRMDA, SHOC1, SLC35B4, SMC2, SPARCL1, SPTSSB, SSTR2, TBC1D1, TTLL5, ZNF264
Column: 1471-2350-8-S1-S18.nxml--Gene
Caption: [16], and PPARG [17], as well as the recently identified INSIG2 gene [18]; Table **4a**  (a) Comparison of mean BMI and mean WC Results with prior literature for SNPs that are either present in the 100K or in LD with a SNP in the 100K; (b) Associations of mean BMI and mean WC with all SNPs in or near genes (up to 200 kb away) for 5 well-replicated genes in the published literature (INSIG, PPARG, ADIPOQ, ESR1, LEP)* with a p-value < 0.05 in either FBAT or GEE**GeneINSIG2ESR1-Xba1LEPPPARG4b. Associations of mean BMI and mean WC with all SNPs in or near genes (up to 200 kb away) for 5 well-replicated genes in the published literature (INSIG, PPARG, ADIPOQ, ESR1, LEP)* with a p-value < 0.05 in either FBAT or GEE**INSIGADIPOQESR1

Genes (9): CDH18, CEP55, CTNND2, LRMDA, NR5A2, ROBO2, SPTSSB, TAFA4, TSPAN2
Column: 1471-2350-8-S1-S18.nxml--Gene_name

Genes (5): ADIPOQ, ESR1, INSIG2, LEP, PPARG
Column: 1471-2350-8-S1-S18.nxml--4a_Comparison_of_mean_BMI_and_mean_WC_Results_with_prior_literature_for_SNPs_that_are_either_present_in_the_100K_or_in_LD_with_a_SNP_in_the_100K

Paper: PMC1995618
